Paper: PMC8826416
Source: Rummagene, which extracts columns of genes from supplementary tables. Genes are given as human symbols even where the study used another organism, and not in the table's order.

Column: 42003_2022_Article_3060.nxml--Substrate
Caption: cancer. Table 1 summarizes how non-proteolytic ubiquitylation is implicated in cellular signaling and Table **2**  List of non-proteolytic ubiquitylation events described in different disease-mediating processesUVRAGSuFuBRAFSMAD4YAPβ-CateninTRKAEGFRPPARγAktHK2PKM2IRF3MALT1, STAT3ASK1PB2MAVS
Genes (11): MAP3K5, HK2, NTRK1, PKM, EGFR, MAVS, YAP1, IRF3, BRAF, UVRAG, SMAD4
